Paper: PMC4878795
Source: Rummagene, which extracts columns of genes from supplementary tables. Genes are given as human symbols even where the study used another organism, and not in the table's order.

Column: pone.0156038.s002.xlsx-Supplementary_Table_1-Unnamed_1
Caption: lower and those of 503 transcripts were higher in preeclamptic patients than in controls (**S2 Table**)  Raw data for 808differentially expressed transcripts.Of 31,625 differentially expressed transcripts, 808 transcripts showing 2.0-fold up- or down-regulation. The expression levels of 305 transcripts were lower and those of 503 transcripts were higher in preeclamptic patients than in controls.(XLSX)  Click here for additional data file
Genes (652): STAMBPL1, AKR1A1, TPGS2, A2M, NDN, NUSAP1, ZBTB16, STMN2, IL11, TIMP3, GNL3, THYN1, NNAT, GAS6, KCTD15, WTAP, BBC3, HSD3B1, CYGB, TLE4, CXCL12, DCHS1, ALDH1A2, RARRES2, RPS6KA2, IFI27, CDA, PHF19, TPM4, ATP5F1A, KYAT1, ANLN, PENK, ACP5, C4BPB, IGFBP5, MSMO1, GIPC1, RNF185, VCAN, DCN, SEC31A, CYP1B1, PRDM1, SYNC, UPK1B, TACSTD2, INTS2, TARBP2, NT5E, THBS2, ZFAND1, RBFOX2, MMP12, SPON2, KRT5, ADD3, SLC7A7, ZNF611, PANK2, CPM, ITGA6, FBN2, TINAGL1, MEIS2, PGM1, INHBE, COL5A3, DNAJB4, PLAT, PRKAR2B, ACOT7, SLC5A3, C18orf54, CNIH3, HMGCS1, ACKR3, TMEM139, SERPINB7, ITGB5, NPBWR1, COL17A1, SOCS1, UBXN11, HES4, CLSTN2, VEGFA, PCBP4, ADM2, MASP1, POSTN, SLC20A2, TOR2A, SH3TC1, MRPL43, WNT5B, CPSF7, ST3GAL5, C1orf115, TINCR, KLF5, FOLR1, APOL1, RGS2, VAMP8, PTGDS, NHERF2, HCLS1, STOML2, MMP16, PTGER2, PPP2R1B, TRIP12, GLT8D1, CXCL16, HLX, MORF4L2, JOSD2, MBNL1, HSPD1, NUDT22, TNFRSF1A, NNMT, LTAP1, EFHD1, COL6A2, METTL23, CORIN, INTS6, RFC2, SOX4, CDKN2B, NIPAL4, PKP2, HOXA13, GAA, MFSD1, MACROH2A1, DDIT4, RTKN, PPME1, RACGAP1, RBM14-RBM4, NR4A1, FADS3, FUS, ADRA2A, GAS1, DSG2, SLC4A2, KLF4, CCN4, CRISPLD2, GFRA1, MID1, C5orf46, HHAT, CLEC3B, MMP3, PXK, NFXL1, FOXO1, KRT17, LGALS9, LIF, EPCAM, HMMR, SCD, LACTB, FCRLB, GDF5, MRPS18A, PML, BMP2, ZFAT, LMCD1, LAMB3, LONP1, MEST, ENC1, HYI, NTF3, GJB5, EPGN, CORO1A, ITGBL1, PRDX1, INMT, PLCXD3, TJP1, MAPK3, CCN2, SUGCT, GJB3, ELP5, BMP6, TNFSF15, PRSS12, MOGS, SFN, STEAP3, TEAD2, FAR2, GALNT5, SLIRP, CRIP1, AOC1, PLSCR4, UBE2H, FBLN2, SKA3, OR2W3, FLT1, KIAA0586, TPCN1, KRT8, YTHDF2, DHRS3, TNNT2, CPD, ST3GAL3, SLC12A8, EEF1D, CYREN, ABI3BP, CGA, UNC5B, NLRP2, PSG5, CUL4A, KMT2A, TRAPPC6A, TRPC4, SLC44A2, VAMP5, ZNF211, OLFML2A, ARCN1, B4GALT2, HSD17B2, WFDC1, LPAR1, PTGS2, THSD4, PDGFD, ITGA1, ITGB4, PRKAB2, PNPLA8, MFAP4, RAB5IF, AKAP12, SCEL, CCND2, DMAC2, BDKRB2, FAM219A, SEPTIN9, NFU1, NPAS2, CST6, PFKFB3, TSC22D3, SALL1, PRNP, TYMP, TMEM119, KLHL7, STAT6, GRIK2, RNH1, CHN1, LAMA3, FAAP20, CPNE7, PTGES, KRT6A, LOXL4, ITPK1, CSF2RB, DAPP1, TM4SF1, F2RL1, HTR7, SLC7A5, S100A14, FBXO11, ALG13, ZNF562, HAPLN1, LFNG, DENND2A, RBIS, LITAF, CLIP4, SULF1, RELB, FLNB, IL13RA2, SCD5, LSR, YIPF1, ZNF281, NAXD, DHCR7, BST2, CMTM1, EFEMP1, FLII, EML2, MMP1, FHL1, SEL1L3, CCT6A, DACT1, RBM39, NDUFS5, ALDH1L1, CRIP2, ADGRG1, ANXA8L1, CPVL, PLTP, CDC42EP3, PRUNE2, MTIF3, NUDT1, ZNF274, SH3BP2, CAB39, ACTA1, TSPAN8, PKN1, PLXNB1, CCBE1, TNS4, LIMS1, GPR68, COL6A1, SMAGP, MAL2, RHOBTB1, DGKA, RNF38, FABP3, TNFRSF19, SDC4, PARN, CERCAM, SYTL5, BMP1, IL17RE, NPPB, RGS4, PRRG1, ARFIP1, EMX2, SPINT2, ZNF3, EPDR1, APOD, CSTA, TNFAIP8, ADAM33, ACE, BTG2, PRPH2, VGLL1, TNFRSF10B, CARD16, CLDN7, FZD7, CBS, SEMA3C, ADAMTS10, LIN28B, TUFT1, TMEM25, BAMBI, MOK, BEX1, SNX15, ANPEP, TRMU, FYN, TMSB15A, TNFRSF11B, CLDN6, SPIRE1, TGIF1, WSB2, MISP, CSF2, NSG1, PODXL, FJX1, L1CAM, CHRM2, COXFA4L3, ELOVL1, RPAIN, ISLR, MAP2K5, P4HA2, MGP, BIRC7, ITGA11, PNKD, STX16, CYB561, ZFYVE27, RGS3, HIPK1, MYO1B, STXBP2, ABLIM1, ID1, ARMC10, MELK, BCL2L2, SLC27A6, SMIM29, TRIM58, MKX, KRT14, KLHL23, DIO2, MFAP2, JCAD, FOXL1, BGN, HMGA1, OLR1, ESRP1, NKAIN4, PHKG1, COL8A1, LRRC8A, XAGE3, GNA14, IFNAR2, ADAM23, PLEKHB2, CEP120, ETV4, CRYZ, OXTR, ASS1, PLCH1, IL32, CD46, AKIP1, C20orf96, RAMP1, PDGFRA, STARD4, CNOT4, CD63, SHMT2, GRAMD2A, GATA3, MRS2, TGFBI, SLCO2A1, DES, SLC38A6, SMYD3, MAT2B, CENATAC, LTBP1, PTX3, IP6K2, GABPB1, CDK2, GRK6, NECTIN4, S100A4, TENT5C, SKIL, MARCKSL1, MMP10, ZNF280D, ODAPH, KCNMA1, SERPINF1, PCSK6, MYO1D, RAB24, ZDHHC4, SPINT1, KCNN2, GABRP, RTN3, FOXO4, HCFC1R1, EXTL3, ASNS, SCN9A, ADAMTSL4, COL11A1, PRSS8, CDK2AP1, NR1D2, GJA5, XBP1, PDE5A, COL8A2, SCG5, RPL17-C18orf32, HTATIP2, RGCC, PID1, ZNF580, DCXR, CCDC80, CLDN11, RASGRP1, SUSD3, DCAKD, RNF138, IL27RA, PSMC3IP, RAB25, TMEM204, FNDC3A, DEPP1, MMAB, TCAIM, SHC4, HTRA4, PSAT1, CYB561A3, STIP1, CDH1, CLDN4, RPL17, XG, MOXD1, NTN4, NGF, WARS1, CLDN1, S100P, ZBTB14, KAT5, UHRF1, CEBPD, FABP4, NEIL2, SIN3A, MFAP5, ACSL3, SLC35A3, C19orf33, TRIM32, UBA7, ATP5MF, OLFM1, UNC13D, ZNF385D, MEX3D, SLC1A3, CTHRC1, SCUBE3, PTPRN, TPM2, EPSTI1, FKBP5, CDKN1A, SOWAHB, OGG1, PCDHGC3, SLC7A2, MTRR, AGR2, RRAD, PSG2, LRATD2, EIF4G1, ARRB2, ZNF586, SLC6A8, CCNC, SDCBP, RNF144B, BHLHE40, IFI6, MDH1, ADAMTS12, PTPRF, CLPTM1, AURKA, WT1, CADM4, MAFF, CDKN2A, PRKAR1B, SAA1, ZNF623, STX1A, YAP1, WNT6, CDC20, LCNL1, DPP4, ITGB6, VRK2, SLC11A2, GLB1L, STARD5, OGFRL1, MFF, ART4, FOXM1, ATP2C1, FDPS, LAMC2, LAMA2, REN, ZNF83, MME, LEPR, NMRK1, RNF157, ZSWIM5, KCNH1, CKB, PCSK9, LLGL2, TM7SF2, PLAAT3, CDCP1, QPCT, GATA2, CCND3, ANXA11, PCK2, THAP4, ICAM5, PEDS1, TGM2, SYNM, GGACT, INSIG1, F11R, SGO2, RNF214, CLEC2B, COL6A3, TMEM171, APLP2, MAPK8
